Paper: PMC8628777
Gene lists read by software from the paper's tables and supplementary files (Rummagene). Names were converted to human gene symbols, whatever the organism studied; row order is not kept.

Column: gels-07-00219.nxml--Formulation
Caption: of 11 examinations distributed as four factorial points, four axial and three central points. **Table 1**  The independent variables used for optimizing different PEGylated liposomal formulations and the detected dependent variablesA (mg)F1F2F3F4F5F6F7F8F9F10F11
Genes (9): ATP5PF, F10, F11, F2, F3, F5, F7, F8, F9
